Source: Rummagene, which extracts columns of genes from supplementary tables. Genes are given as human symbols even where the study used another organism, and not in the table's order.

Genes (29): TBX18 TBX5 CACNA1C ISL1 MSX2 NPPB MYH6 HCN4 ATP2A2 NKX2-5 NPPA GATA4 SCN5A CASQ2 TBX2 MEF2C KCNH2 PPARGC1A MAPK1 KCNJ2 TNNI3 PRKAA1 GJA1 RYR2 TBP MYH7 SHOX2 PRKACA TNNT2
Column: am3c18919_si_001.pdf-0-Gene

Paper: PMC11647761
